Gene lists read by software from the paper's tables and supplementary files (Rummagene). Names were converted to human gene symbols, whatever the organism studied; row order is not kept.

Genes (8): CCN2, FBXW5, LATS1, LATS2, MST1, PECAM1, VIM, YAP1
Column: 41420_2022_868_MOESM3_ESM.docx-0-Primary_antibody_name
Caption: provided in our previous paper [9]. The primary antibodies are listed in supplemental Table **1**  Supplementary Tables

Genes (5): AREG, CCN1, CCN2, CDX2, FBXW5
Column: 41420_2022_868_MOESM3_ESM.docx-2-Gene
Caption: provided in our previous paper [9]. The primary antibodies are listed in supplemental Table **1**  Supplementary Tables

Paper: PMC8873275
